Source: Rummagene, which extracts columns of genes from supplementary tables. Genes are given as human symbols even where the study used another organism, and not in the table's order.

Genes (8): AARS1 DPH1 EEF1A2 EEF2 OSGEP PUS3 RPL10 RPS23
Column: v1.xml-Table_1-Gene

Paper: PMC5834357
